Paper: PMC10209520
Source: Rummagene, which extracts columns of genes from supplementary tables. Genes are given as human symbols even where the study used another organism, and not in the table's order.

Column: LSA-2023-01904_TableS5.xlsx-TableS5-Table_5_Proteins_down-regulated_in_Uhrf1_KO_FGOs
Genes (288): ABHD16A, ABI2, ACAT2, ACP1, ACSF2, ACTBL2, ADA, AGPS, ALAD, ANKRD26, AP1S1, AP3B1, AP3M1, APCS, APOA1, ARHGAP17, ARHGEF7, ARL2, ARL3, ARL6IP1, ATP6V0A1, B4GALT2, BICD2, BROX, BTF3L4, BUB1, C3, C4B, CACFD1, CAMSAP1, CAPN7, CCDC69, CCS, CD9, CDC37L1, CELF2, CHMP1A, CHMP2A, CHMP2B, CISD1, CLCN5, CLCN7, CLDN4, CLIP1, CLIP2, CLPB, CLTB, COPB2, COPS5, COQ9, CORO7, COX17, COX7A2L, CPNE1, CRIP2, CRK, CXADR, DCAF1, DCXR, DDX25, DDX39B, DDX4, DERA, DLGAP4, DNMT3A, DOP1A, DPCD, DTD2, EHD3, EIF2B1, EIF2B2, EIF4E3, EIF4G2, EIF5B, ENTPD1, ERGIC2, ESPL1, ETFDH, EZR, FABP5, FAM107B, FAM177A1, FAM221A, FAM3C, FAT3, FBXO38, FDFT1, FKBP3, FRMD8, GALNT12, GAPVD1, GCH1, GCN1, GEMIN5, GET4, GFM2, GGA3, GGCT, GJA4, GLOD4, GNB2, GNB4, GNS, GOLM1, GPCPD1, GPX4, GSS, GSTM5, H1-8, HARS1, HAUS8, HES1, HGS, HID1, HIKESHI, HMCES, HNRNPDL, HSDL1, IGSF3, INPP5K, IPCEF1, ISCA1, ITGA2, ITGAV, ITGB3, KCTD3, KDM2B, KIF13A, KIFBP, KYAT3, LAMB1, LARP4, LBR, LNPK, LRPPRC, LRRC8E, LYPLA2, LYRM4, MAD2L1, MAP1B, MAPKAP1, MCAT, MLF1, MLH1, MPST, MT-CO3, MTAP, MTARC2, MTMR7, MYO18A, NACA, NAE1, NAPA, NCEH1, NDUFB10, NECAP2, NECTIN1, NINJ1, NLRP14, NMT1, NONO, NRAS, NUB1, NUDCD3, NUP214, NXN, OGFR, PAN3, PANK3, PAQR6, PCYOX1, PDAP1, PDCD10, PDCD5, PDE3A, PDK1, PEX14, PEX16, PEX6, PFN2, PGLS, PGM1, PGRMC1, PIN4, PIP4K2A, PIP4P1, PLD3, PLK1, PLPP3, PPM1B, PPP1R10, PPP1R18, PRKAA1, PRKACA, PROX1, PRRC2C, PRXL2A, PTGES2, PTGES3, PTPN11, PYCR2, PYGB, RAB5B, RANBP3, RBMX, RELA, RELCH, RETREG3, REXO2, RHOT1, RNF141, RNF34, RPL27, RPL29, RPL31, RPL32, RPS15, RPS6KA1, RPS6KA3, RRBP1, RRM1, SCCPDH, SDF2, SEC61B, SERPINB6, SIRT2, SLC16A3, SLC27A4, SLC6A7, SLC7A6OS, SMARCC1, SOWAHB, SPIN1, SPTAN1, SRPK1, STRIP1, STXBP1, STXBP2, SUB1, SUCLA2, SURF1, SYNRG, SYPL1, TBC1D14, TBCA, TBCB, TK2, TMEM126A, TMEM165, TNPO1, TOLLIP, TOM1L1, TPD52L2, TPR, TPT1, TRIP13, TSFM, TSLIG3A, TTC38, TUBA1A, TUBA1C, TUBA4A, TUBB, TUBB2A, TUBB2B, TUBB3, TUBB4A, TUBB4B, TUBB6, TUFM, TULP3, TUSC3, UBE2D3, UBE2E1, UBR4, UFC1, UGDH, UGP2, UHRF1, UQCC2, UQCRB, USP24, VMA22, VPS52, WDR5, XRCC5, ZNRD2, ZZEF1

Column: LSA-2023-01904_TableS6.xlsx-TableS6-Table_6_Transcript_and_protein_levels_of_SCMC_components_in_control_and_Uhrf1_KO_FGOs
Genes (6): NLRP2, NLRP5, OOEP, PADI6, TLE6, ZBED3

Column: LSA-2023-01904_TableS3.xlsx-TableS3-Table_3_Proteomic_profiling_of_control_and_Uhrf1_KO_FGOs
Genes (2019): AAAS, AARS1, AARS2, AARSD1, AASS, ABCB6, ABCB7, ABCB9, ABCD3, ABCE1, ABCF1, ABCF3, ABHD10, ABHD12, ABHD16A, ABHD3, ABI2, ABL2, ABR, ABRAXAS2, ACAA2, ACACB, ACAD10, ACAD11, ACAD9, ACADL, ACADS, ACADSB, ACADVL, ACAT1, ACAT2, ACBD3, ACBD5, ACLY, ACO1, ACO2, ACOT13, ACOT7, ACOT8, ACOT9, ACOX3, ACP1, ACSF2, ACSL1, ACSL4, ACTA1, ACTB, ACTBL2, ACTL6A, ACTN1, ACTN4, ACTR10, ACTR1A, ACTR2, ACTR3, ADA, ADAM10, ADD1, ADGRG1, ADH5, ADK, ADPGK, ADPRH, ADRM1, ADSL, ADSS2, AFDN, AFG2A, AFG3L2, AGFG1, AGPAT5, AGPS, AHCY, AHCYL1, AHCYL2, AHSA1, AIFM1, AIMP1, AIMP2, AIP, AK2, AK4, AKAP1, AKAP12, AKR1A1, AKR1B1, AKR7A2, AKT3, AKTIP, ALAD, ALB, ALDH16A1, ALDH2, ALDH3A2, ALDH4A1, ALDH5A1, ALDH6A1, ALDH7A1, ALDH9A1, ALDOA, ALG1, ALG13, ALKBH5, ALYREF, AMACR, AMDHD2, ANGEL1, ANKFY1, ANKLE2, ANKRD26, ANKRD27, ANO10, ANO6, ANP32B, ANXA2, ANXA6, ANXA7, AP1B1, AP1G1, AP1M1, AP1M2, AP1S1, AP2A1, AP2A2, AP2B1, AP2M1, AP2S1, AP3B1, AP3M1, APCS, APEH, APOA1, APOE, APOO, APOOL, APPL1, ARCN1, ARF3, ARF4, ARF5, ARF6, ARFGAP3, ARG2, ARHGAP1, ARHGAP12, ARHGAP17, ARHGAP28, ARHGDIA, ARHGEF16, ARHGEF7, ARIH1, ARL1, ARL2, ARL3, ARL6IP1, ARL8A, ARL8B, ARMC1, ARMC10, ARMC8, ARPC1A, ARPC1B, ARPC2, ARPC3, ARPC4, ARPC5L, ARRDC1, ASPH, ASPM, ASPSCR1, ASTL, ASZ1, ATAD1, ATG12, ATG16L1, ATG2A, ATG3, ATG5, ATIC, ATL1, ATL3, ATP11C, ATP1A1, ATP1B1, ATP1B3, ATP2A2, ATP2B1, ATP2C1, ATP5F1A, ATP5F1B, ATP5F1C, ATP5IF1, ATP5ME, ATP5MF, ATP5MG, ATP5PB, ATP5PD, ATP5PO, ATP6AP1, ATP6AP2, ATP6V0A1, ATP6V0A2, ATP6V0C, ATP6V0D1, ATP6V1A, ATP6V1B2, ATP6V1C1, ATP6V1D, ATP6V1E1, ATP6V1G1, ATP6V1H, ATP9A, AURKA, B4GALT2, BAG6, BCAP29, BCAP31, BCL2L13, BECN1, BEGAIN, BICD2, BIN2, BLMH, BMP15, BMPR2, BNIP1, BNIP3L, BPGM, BPNT1, BROX, BSCL2, BSG, BSPRY, BST2, BTBD1, BTF3L4, BTRC, BUB1, BUB1B, BUB3, BZW1, C3, C4B, CA14, CAB39, CAB39L, CACFD1, CACYBP, CALCOCO1, CALR, CALU, CAMK2G, CAMSAP1, CAMSAP3, CAND1, CAND2, CANX, CAP1, CAPN1, CAPN7, CAPRIN1, CAPRIN2, CAPZA1, CAPZA2, CAPZB, CARHSP1, CARM1, CARNMT1, CARS1, CARS2, CAST, CBR1, CBR4, CBX1, CC2D1B, CCDC6, CCDC69, CCS, CCT2, CCT3, CCT4, CCT5, CCT6A, CCT7, CCT8, CD2AP, CD55, CD81, CD9, CDC37, CDC37L1, CDC42, CDC42BPB, CDC50A, CDH2, CDIPT, CDK1, CDK5, CDO1, CDS1, CDV3, CELF1, CELF2, CFL1, CFL2, CGN, CHCHD2, CHCHD3, CHCHD6, CHDH, CHEK1, CHID1, CHKB, CHM, CHMP1A, CHMP2A, CHMP2B, CHMP3, CHMP4B, CHMP5, CHORDC1, CIAO1, CIP2A, CISD1, CIT, CKAP5, CKB, CLCC1, CLCN5, CLCN7, CLDN4, CLIC4, CLINT1, CLIP1, CLIP2, CLPB, CLPTM1, CLPTM1L, CLTA, CLTB, CLTC, CLU, CLYBL, CMAS, CMPK1, CMTR1, CNDP2, CNN3, CNOT1, CNOT10, CNOT11, CNOT2, CNOT3, CNOT9, COASY, COBLL1, COG5, COL6A6, COPA, COPB1, COPB2, COPE, COPG1, COPG2, COPS2, COPS3, COPS4, COPS5, COPS6, COPS7A, COPS7B, COPS8, COPZ1, COQ9, CORO1B, CORO1C, CORO7, COX17, COX4I1, COX5A, COX6C, COX7A2L, COXFA4, CPA1, CPEB1, CPNE1, CPNE3, CPSF3, CPT2, CRELD2, CRIP2, CRK, CRYL1, CRYM, CS, CSAD, CSDE1, CSE1L, CSNK1A1, CSNK1E, CSNK2A1, CSNK2A2, CSNK2B, CSRP1, CSRP2, CSTF2, CTNNA1, CTNNB1, CTNND1, CTPS1, CTPS2, CTSD, CTTN, CUL1, CUL2, CUL3, CUL4A, CUL4B, CXADR, CYB5B, CYB5R3, CYC1, CYCS, CYFIP1, CYP20A1, CYRIB, CYTH2, CZIB, DAB2, DAD1, DAG1, DAGLB, DARS1, DAZAP1, DBNL, DCAF1, DCAF11, DCAF8, DCAKD, DCBLD2, DCLK2, DCTN1, DCTN4, DCUN1D1, DCXR, DDB1, DDHD1, DDI2, DDOST, DDT, DDX1, DDX19A, DDX25, DDX39B, DDX3X, DDX4, DDX42, DDX6, DEGS1, DERA, DGKE, DHFR, DHODH, DHRS1, DHRS13, DHX9, DIAPH1, DICER1, DIPK2A, DKC1, DLAT, DLD, DLGAP4, DLGAP5, DLST, DNAJA1, DNAJA2, DNAJA3, DNAJA4, DNAJB1, DNAJB11, DNAJB6, DNAJC10, DNAJC11, DNAJC3, DNAJC7, DNAJC9, DNM1L, DNM2, DNMT1, DNMT3A, DNPEP, DOCK9, DOP1A, DOP1B, DPCD, DPM1, DPP3, DPPA3, DRAP1, DRG1, DRG2, DSTN, DTD2, DTX2, DYM, DYNC1I2, DYNC1LI1, DYNLL1, DYNLL2, ECHDC1, ECHDC3, ECHS1, ECI1, ECPAS, EDC4, EEA1, EEF1A1, EEF1B2, EEF1D, EEF1G, EEF2, EEF2K, EEFSEC, EFCAB14, EFL1, EFTUD2, EHD3, EHD4, EIF2A, EIF2B1, EIF2B2, EIF2B4, EIF2B5, EIF2S1, EIF2S2, EIF3A, EIF3B, EIF3C, EIF3D, EIF3E, EIF3F, EIF3G, EIF3H, EIF3I, EIF3K, EIF3L, EIF3M, EIF4A1, EIF4A2, EIF4A3, EIF4B, EIF4E, EIF4E1B, EIF4E3, EIF4ENIF1, EIF4G1, EIF4G2, EIF4G3, EIF4H, EIF5, EIF5A, EIF5B, EIF6, ELAC2, ELAVL2, ELMOD2, ELOB, ELOC, EMC2, ENO1, ENTPD1, ENTPD2, EPB41L2, EPB41L5, EPRS1, EPS15, EPS15L1, EPS8, ERGIC2, ERGIC3, ERLEC1, ERLIN2, ERMP1, ERO1A, ERO1B, ERP29, ERP44, ESD, ESPL1, ESRP1, ESYT1, ETF1, ETFA, ETFB, ETFDH, ETHE1, EWSR1, EXOC1, EZR, FAAH, FABP5, FAF1, FAF2, FAM107B, FAM114A2, FAM151A, FAM162A, FAM177A1, FAM221A, FAM3C, FAR1, FARS2, FARSA, FARSB, FASN, FAT3, FBL, FBP1, FBP2, FBXO30, FBXO38, FBXO7, FDFT1, FDPS, FERMT2, FGD5, FH, FHIP1A, FIG4, FIP1L1, FIS1, FKBP1A, FKBP2, FKBP3, FKBP4, FKBP8, FLAD1, FLII, FLNA, FLNB, FMNL3, FMR1, FN3KRP, FNTA, FOCAD, FRMD8, FSCN1, FSD1, FUBP1, FURIN, FUS, FXR1, FXR2, FXYD6, G3BP2, GAK, GALE, GALK1, GALM, GALNT12, GANAB, GAPDH, GAPVD1, GARS1, GART, GATD3, GBE1, GCAT, GCC2, GCH1, GCLM, GCN1, GDA, GDF9, GDI1, GDI2, GDPD1, GEMIN5, GET3, GET4, GFER, GFM1, GFM2, GFPT1, GFUS, GGA3, GGCT, GJA1, GJA4, GK, GKAP1, GLG1, GLMN, GLO1, GLOD4, GLRX, GLRX3, GLUD1, GMDS, GMPPB, GMPS, GNA11, GNAI2, GNAI3, GNAQ, GNAS, GNB1, GNB2, GNB4, GNG12, GNPAT, GNPDA2, GNS, GOLGA2, GOLGA5, GOLM1, GORASP2, GOT1, GPAA1, GPAT2, GPCPD1, GPI, GPM6B, GPS1, GPX1, GPX3, GPX4, GRAMD1C, GRHPR, GSN, GSPT1, GSR, GSS, GSTA4, GSTK1, GSTM1, GSTM5, GSTP1, GSTT2, GTSE1, GYG1, GYS1, H1-3, H1-5, H1-8, H2BC1, H3-5, HACD3, HADH, HADHA, HADHB, HARS1, HAT1, HAUS3, HAUS5, HAUS8, HBS1L, HDAC2, HDAC6, HDHD2, HDHD5, HDLBP, HEATR6, HECTD1, HECTD3, HEPH, HERC4, HES1, HGS, HIBADH, HID1, HIKESHI, HINT1, HIP1R, HM13, HMCES, HMGA2, HMGB1, HMGB2, HMOX2, HNRNPA1, HNRNPA2B1, HNRNPA3, HNRNPAB, HNRNPC, HNRNPD, HNRNPDL, HNRNPF, HNRNPH1, HNRNPK, HNRNPL, HNRNPM, HNRNPU, HNRNPUL2, HOOK1, HOXB1, HPCAL1, HSD17B10, HSD17B12, HSD17B4, HSD17B7, HSD17B8, HSDL1, HSDL2, HSP90AA1, HSP90AB1, HSP90B1, HSPA1B, HSPA2, HSPA4, HSPA4L, HSPA5, HSPA8, HSPA9, HSPD1, HSPE1, HSPH1, HTATSF1, HTRA1, HTRA2, HYOU1, IARS1, IARS2, IDE, IDH1, IDH3A, IDH3G, IFIT1, IFITM3, IGBP1, IGF1R, IGF2BP2, IGF2BP3, IGF2R, IGSF3, IGSF8, ILF2, ILF3, IMMT, IMPA1, IMPDH2, INPP5K, IPCEF1, IPO5, IPO7, IPO9, IQGAP1, ISCA1, ISOC1, IST1, ISYNA1, ITGA2, ITGA6, ITGAV, ITGB1, ITGB3, ITGB5, ITM2B, ITPR1, ITSN2, IVD, JAM3, JPT2, JUP, KARS1, KBTBD12, KBTBD8, KCMF1, KCTD3, KDM1B, KDM2B, KGD4, KIAA2013, KIF13A, KIF14, KIF1B, KIF23, KIF2A, KIF4A, KIFBP, KIT, KLHL8, KNTC1, KPNA2, KPNA6, KPNA7, KPNB1, KRT1, KRT10, KRT14, KRT15, KRT2, KRT5, KRT73, KRT76, KRT79, KTN1, KYAT3, LACTB, LAMB1, LAMP1, LAMTOR1, LANCL1, LANCL2, LAPTM4B, LARP4, LARP4B, LARS1, LASP1, LBR, LCP1, LDHA, LDHB, LDHC, LETM1, LGALS3, LHPP, LMAN1, LMAN2, LMAN2L, LMF2, LMNA, LMNB1, LNPK, LONP1, LPCAT1, LPIN2, LRPAP1, LRPPRC, LRRC47, LRRC59, LRRC8E, LRRFIP2, LSM1, LSM14A, LSM14B, LSM4, LSM6, LYPLA1, LYPLA2, LYPLAL1, LYRM4, MAD2L1, MAGI1, MAN2C1, MAP1B, MAP2K1, MAP2K2, MAP2K4, MAP4, MAPK1, MAPK3, MAPK8, MAPKAP1, MAPRE1, MAPRE2, MARCHF5, MARCKS, MARCKSL1, MARF1, MARK2, MARS1, MAT1A, MAT2A, MAT2B, MATR3, MAVS, MBOAT7, MCAT, MCM2, MCM3, MCM4, MCM5, MCM6, MCM7, MCUR1, MDH1, MDH2, MDM4, ME1, ME2, MEA1, MEAK7, MECR, MEN1, METAP2, MFF, MFGE8, MFN1, MFSD1, MGAT4A, MGST3, MIA2, MIA3, MICU1, MICU2, MINDY1, MINDY3, MINK1, MIOX, MLEC, MLF1, MLH1, MLYCD, MMS19, MMUT, MNMIP1, MPC2, MPRIP, MPST, MRPS22, MRRF, MS4A1, MSRA, MT-CO2, MT-CO3, MT-ND5, MTA3, MTAP, MTARC2, MTCH1, MTDH, MTFR1L, MTHFD1, MTHFD1L, MTMR14, MTMR7, MTMR9, MTOR, MTUS1, MTX1, MTX2, MVP, MYH10, MYH11, MYH9, MYL12B, MYL6, MYO10, MYO18A, MYO1B, MYO1C, MYO1E, MYO5A, MYO5B, MYO6, NAA11, NAA15, NAA16, NAA30, NAA35, NAA50, NAALAD2, NACA, NADK2, NAE1, NANS, NAP1L1, NAP1L4, NAPA, NAPRT, NARS1, NASP, NAXD, NAXE, NCEH1, NCK1, NCKAP1, NCLN, NCSTN, NDC1, NDFIP1, NDRG4, NDUFA10, NDUFA12, NDUFA6, NDUFA9, NDUFAF7, NDUFB10, NDUFB11, NDUFB4, NDUFS1, NDUFS2, NDUFS3, NDUFS7, NDUFV1, NECAP1, NECAP2, NECTIN1, NEO1, NEU3, NEXN, NFS1, NGEF, NGLY1, NHLRC2, NIF3L1, NINJ1, NINJ2, NIPSNAP1, NIPSNAP2, NIT2, NKIRAS1, NLN, NLRP14, NLRP5, NME1, NMRAL1, NMT1, NOBOX, NOMO1, NONO, NOPCHAP1, NPC1, NPEPPS, NPLOC4, NPM1, NPM2, NRAS, NRBP1, NRDC, NSF, NSFL1C, NSUN2, NT5C2, NUB1, NUCB1, NUCLEOLIN, NUDC, NUDCD3, NUDT14, NUDT5, NUDT7, NUDT9, NUP107, NUP133, NUP155, NUP214, NUP35, NUP37, NUP85, NUP93, NUP98, NXN, OAT, OCIAD1, ODR4, OGA, OGDH, OGFR, OLA1, OOEP, OPA1, OS9, OSBP, OSBPL8, OSBPL9, OSTF1, OTUB1, OTUB2, OTULIN, OXCT1, OXSR1, P4HB, PA2G4, PABPC1, PACS1, PACSIN2, PADI6, PAFAH1B1, PAFAH1B2, PAFAH1B3, PAICS, PAIP1, PAK1, PAK4, PAM16, PAN3, PANK3, PAOX, PAQR6, PARK7, PARL, PARP1, PATL2, PC, PCBP1, PCBP2, PCCA, PCCB, PCMT1, PCNA, PCNP, PCYOX1, PDAP1, PDCD10, PDCD2L, PDCD5, PDCD6IP, PDE3A, PDHA1, PDHB, PDHX, PDIA3, PDIA4, PDIA5, PDIA6, PDK1, PDK3, PDLIM1, PDLIM2, PDLIM7, PDP1, PDPK1, PDPR, PDXDC1, PDXP, PDZK1, PEBP1, PECAM1, PECR, PEX11B, PEX14, PEX16, PEX26, PEX6, PFAS, PFDN2, PFKL, PFKP, PFN1, PFN2, PGAM1, PGAM5, PGD, PGK1, PGLS, PGM1, PGM2, PGM2L1, PGP, PGRMC1, PGRMC2, PGS1, PHB1, PHB2, PHGDH, PI4K2A, PICALM, PIGK, PIGS, PIGT, PIGU, PIK3C3, PIK3CD, PIK3R1, PIK3R4, PIKFYVE, PIN4, PIP4K2A, PIP4K2C, PIP4P1, PISD, PITHD1, PITPNA, PITPNB, PITRM1, PKM, PLAA, PLCH1, PLD1, PLD3, PLIN3, PLK1, PLPP3, PLS1, PLS3, PLXNB2, PMM2, PMPCA, PMPCB, PNPLA6, POLD2, POLDIP2, POLE3, POLR2G, POR, PPA1, PPFIBP2, PPIA, PPIB, PPID, PPIH, PPM1B, PPM1F, PPM1H, PPME1, PPOX, PPP1CA, PPP1CB, PPP1R10, PPP1R18, PPP1R7, PPP2CB, PPP2R1A, PPP2R2D, PPP2R5C, PPP4R1, PPP5C, PPP6C, PPP6R1, PRDX1, PRDX2, PRDX3, PRDX4, PRDX5, PREB, PRKAA1, PRKACA, PRKAG1, PRKAR1A, PRKAR2A, PRKCD, PRKCSH, PRMT1, PRODH, PROX1, PRPF19, PRPF8, PRRC2C, PRUNE1, PRXL2A, PSMA1, PSMA2, PSMA3, PSMA4, PSMA5, PSMA6, PSMA7, PSMB1, PSMB2, PSMB3, PSMB4, PSMB5, PSMB6, PSMB7, PSMC1, PSMC2, PSMC3, PSMC4, PSMC5, PSMC6, PSMD1, PSMD11, PSMD12, PSMD13, PSMD14, PSMD2, PSMD3, PSMD4, PSMD5, PSMD6, PSMD7, PSMD8, PSMD9, PSME3, PSMF1, PSPC1, PTBP2, PTBP3, PTER, PTGES2, PTGES3, PTGFRN, PTGIS, PTGR1, PTK7, PTPA, PTPN1, PTPN11, PTPN18, PTPN23, PTPN6, PTPRA, PTPRG, PTTG1, PTTG1IP, PUF60, PYCR2, PYCR3, PYGB, QDPR, RAB10, RAB11B, RAB14, RAB18, RAB1A, RAB1B, RAB21, RAB22A, RAB27A, RAB2A, RAB35, RAB38, RAB3A, RAB3D, RAB3GAP1, RAB3GAP2, RAB4A, RAB4B, RAB5A, RAB5B, RAB5C, RAB6A, RAB7A, RAB8A, RABGAP1, RABGGTA, RAC1, RAC3, RACGAP1, RACK1, RAD23B, RAD51, RAE1, RALA, RALB, RAN, RANBP1, RANBP3, RANBP9, RANGAP1, RAP1B, RAP2B, RARS1, RARS2, RBBP7, RBM14, RBM38, RBMX, RBPMS2, RBX1, RCC2, RDH10, RDH11, RDH12, RDX, REEP2, REEP5, RELA, RELCH, RETREG3, REXO2, RFC3, RFC4, RFK, RGN, RGS10, RHOA, RHOT1, RHOT2, RHPN2, RICTOR, RIDA, RIMKLA, RMDN1, RMDN3, RNF114, RNF14, RNF141, RNF170, RNF34, ROCK2, RPA1, RPA2, RPAP3, RPE, RPL10, RPL10A, RPL11, RPL12, RPL13, RPL13A, RPL14, RPL15, RPL17, RPL18, RPL18A, RPL19, RPL21, RPL22, RPL23, RPL23A, RPL24, RPL26, RPL27, RPL27A, RPL28, RPL29, RPL3, RPL30, RPL31, RPL32, RPL34, RPL35A, RPL36A, RPL38, RPL4, RPL5, RPL6, RPL7, RPL7A, RPL8, RPL9, RPLP0, RPLP1, RPLP2, RPN1, RPN2, RPS10, RPS11, RPS12, RPS13, RPS14, RPS15, RPS15A, RPS16, RPS17, RPS18, RPS19, RPS2, RPS20, RPS23, RPS24, RPS25, RPS26, RPS27, RPS27A, RPS3, RPS3A, RPS4X, RPS5, RPS6, RPS6KA1, RPS6KA3, RPS7, RPS8, RPS9, RPSA, RRAGB, RRAGC, RRAS2, RRBP1, RRM1, RRM2, RRM2B, RTCA, RTCB, RTN3, RTN4, RTN4IP1, RTRAF, RUBCN, RUFY1, RUVBL1, RUVBL2, SACK1G, SACM1L, SAE1, SAMHD1, SAMM50, SAR1A, SARS1, SARS2, SART3, SBDS, SBF1, SCAMP1, SCAMP2, SCAMP3, SCAMP4, SCAMP5, SCARB1, SCCPDH, SCFD1, SCFD2, SCP2, SCRN2, SDC1, SDCBP, SDF2, SDF2L1, SDHA, SDHB, SEC11A, SEC13, SEC22B, SEC23A, SEC23IP, SEC31A, SEC61A1, SEC61B, SEC62, SEL1L, SEMA7A, SEPTIN11, SEPTIN2, SEPTIN6, SEPTIN7, SEPTIN9, SERBP1, SERINC5, SERPINB6, SERPINI1, SET, SF3A1, SF3B1, SF3B3, SFPQ, SFR1, SGPL1, SGSM1, SGTA, SH3BGRL3, SH3GL1, SH3GLB1, SH3GLB2, SH3KBP1, SHCBP1, SHROOM2, SIL1, SIRT2, SIRT5, SKI, SKIC8, SKP1, SLC12A2, SLC12A7, SLC12A9, SLC16A1, SLC16A3, SLC18A2, SLC25A1, SLC25A10, SLC25A15, SLC25A20, SLC25A3, SLC25A31, SLC25A35, SLC25A4, SLC25A48, SLC25A5, SLC27A4, SLC30A3, SLC30A9, SLC35F2, SLC38A5, SLC3A2, SLC44A1, SLC44A2, SLC45A3, SLC6A7, SLC7A1, SLC7A5, SLC7A6OS, SMAD2, SMAP1, SMAP2, SMARCC1, SMC2, SMC4, SMPDL3B, SMS, SND1, SNF8, SNRPA1, SNRPD2, SNRPD3, SNRPN, SNX12, SNX18, SNX3, SNX6, SNX9, SOD1, SOD2, SORBS1, SORBS2, SOWAHB, SPAG1, SPAST, SPCS1, SPECC1L, SPIN1, SPR, SPRY4, SPTAN1, SPTBN1, SRM, SRP54, SRP68, SRPK1, SRPRA, SRPRB, SRRT, SRSF1, SRSF2, SRSF3, SSB, SSBP1, SSRP1, ST13, STAMBP, STAT3, STAU1, STBD1, STIP1, STK25, STMN2, STOM, STOML2, STRA6, STRAP, STRIP1, STRN, STT3A, STT3B, STUB1, STX12, STX17, STX18, STX2, STX4, STX5, STX8, STXBP1, STXBP2, STXBP6, SUB1, SUCLA2, SUCLG1, SUGT1, SUMO3, SUPT16H, SUPV3L1, SURF1, SURF4, SYAP1, SYNCRIP, SYNGR3, SYNJ1, SYNPO, SYNRG, SYPL1, SYTL4, SYVN1, TACC2, TACC3, TALDO1, TARDBP, TARS1, TAX1BP1, TBC1D1, TBC1D10A, TBC1D14, TBC1D15, TBCA, TBCB, TBCD, TCEA3, TCN2, TCP1, TDRD1, TDRD3, TDRD5, TDRKH, TECR, TENM4, TF, TFAM, TFB1M, TFRC, THNSL1, THOP1, TIAL1, TIGAR, TIMM17A, TIMM44, TIMM50, TJP1, TJP2, TK2, TKT, TKTL2, TLE6, TLN1, TLN2, TM7SF3, TM9SF2, TM9SF3, TM9SF4, TMCO1, TMED10, TMED2, TMED9, TMEM11, TMEM126A, TMEM135, TMEM143, TMEM14C, TMEM165, TMEM168, TMEM245, TMEM41B, TMEM43, TMEM63B, TMEM72, TNFAIP8, TNPO1, TOLLIP, TOM1L1, TOM1L2, TOMM34, TOMM40, TOMM70, TPD52, TPD52L2, TPI1, TPM3, TPMT, TPP2, TPR, TPRG1L, TPT1, TRA2B, TRAP1, TRAPPC11, TRAPPC12, TRAPPC13, TRAPPC3, TRAPPC5, TRIM28, TRIP12, TRIP13, TRNT1, TSFM, TSG101, TSLIG3A, TSN, TSNAX, TSPAN14, TTC22, TTC38, TTC39A, TTC4, TTC5, TTC9C, TTK, TTLL12, TTYH3, TUBA1A, TUBA1C, TUBA4A, TUBB, TUBB2A, TUBB2B, TUBB3, TUBB4A, TUBB4B, TUBB6, TUBGCP2, TUFM, TULP3, TUSC3, TWF1, TXNDC5, TXNDC9, TXNL1, TXNRD1, TXNRD3, TYMS, UBA1, UBA2, UBA6, UBAC2, UBAP2, UBAP2L, UBE2D3, UBE2E1, UBE2G1, UBE2I, UBE2K, UBE2L3, UBE2M, UBE2N, UBE2O, UBE2S, UBE2V1, UBE2Z, UBE3A, UBFD1, UBLCP1, UBQLN1, UBR2, UBR4, UBXN1, UBXN4, UCHL1, UCHL3, UCHL5, UFC1, UFD1, UFSP2, UGDH, UGGT1, UGP2, UHRF1, UMPS, UPF1, UPP1, UQCC1, UQCC2, UQCRB, UQCRC1, UQCRC2, UQCRFS1, UQCRQ, UROD, USE1, USO1, USP14, USP15, USP19, USP24, USP30, USP4, USP47, USP5, USP7, USP9X, UVRAG, VAC14, VAMP3, VAMP4, VAMP7, VAMP8, VAPA, VAPB, VARS1, VAT1, VBP1, VCL, VCP, VCPIP1, VDAC1, VDAC2, VDAC3, VKORC1, VMA12, VMA22, VPS26A, VPS29, VPS33B, VPS35, VPS39, VPS45, VPS4A, VPS4B, VPS52, VTA1, VTI1A, VTI1B, VTN, WARS1, WASF2, WASL, WBP2, WDR1, WDR13, WDR37, WDR48, WDR5, WDR53, WDR82, WDTC1, WIPI2, WNK1, WNK2, WWC2, XPO1, XPO7, XRCC1, XRCC5, XRCC6, YARS1, YBX2, YBX3, YKT6, YTHDF2, YWHAB, YWHAE, YWHAG, YWHAH, YWHAQ, YWHAZ, ZAR1, ZBED3, ZFAND6, ZFP57, ZFPL1, ZFYVE19, ZNRD2, ZP1, ZP2, ZP3, ZW10, ZWILCH, ZZEF1

Column: LSA-2023-01904_TableS4.xlsx-TableS4-Table_4_Proteins_up-regulated_in_Uhrf1_KO_FGOs
Genes (52): ARFGAP3, ARL8A, ATP5MF, ATP5MG, BTBD1, CHKB, CTTN, CYRIB, DAG1, DHRS1, DNAJC10, ETHE1, FBL, FDPS, FOCAD, FXYD6, GLRX, HM13, HNRNPC, KRT14, KRT76, LAPTM4B, LASP1, LMAN2L, MARF1, MBOAT7, MCM6, NDUFAF7, NUP37, NUP85, ODR4, PIP4K2C, PMPCB, PRKAG1, PTPN1, PTPRA, RUBCN, SCARB1, SET, SF3A1, SLC12A2, SLC30A3, SORBS2, STRA6, TIMM17A, TLN1, TMEM11, TMEM135, TOMM40, WDR13, WDR48, YARS1
